Gene lists read by software from the paper's tables and supplementary files (Rummagene). Names were converted to human gene symbols, whatever the organism studied; row order is not kept.

Genes (2266): A1CF, AASS, ABAT, ABCA12, ABCA13, ABCA4, ABCB5, ABCC11, ABCC2, ABCC3, ABCC6, ABHD6, ABI3, ABO, ABRA, ACAA1, ACADM, ACADSB, ACAN, ACAP1, ACE, ACE2, ACHE, ACKR1, ACO1, ACOT7, ACOX2, ACOXL, ACP3, ACSF2, ACSL5, ACSL6, ACSM2A, ACSM2B, ACSM5, ACTA1, ACTA2, ACTC1, ACTG2, ACTN2, ACTN3, ACY3, ADA, ADA2, ADAM12, ADAM19, ADAM33, ADAM8, ADAMDEC1, ADAMTS1, ADAMTS14, ADAMTS15, ADAMTS2, ADAMTS4, ADAMTSL4, ADCY2, ADCY7, ADGRE2, ADGRE5, ADGRF1, ADGRG2, ADGRG5, ADGRV1, ADH6, ADIPOQ, ADIRF, ADM2, ADORA3, ADPRHL1, ADRA2A, ADRA2C, ADSS1, AFM, AFMID, AGAP2, AGBL1, AGMAT, AGR2, AGT, AGXT, AGXT2, AHNAK2, AIF1, AIM2, AK1, AK4, AKAP12, AKAP6, AKNA, AKR1B1, AKR1B10, AKR1C2, AKR7A3, ALB, ALDH1A3, ALDH1L1, ALDH1L2, ALDH4A1, ALDH6A1, ALDOB, ALKAL2, ALOX15B, ALOX5, ALOX5AP, ALPI, ALPK3, ALPL, AMBP, AMDHD1, AMN, AMPD1, ANG, ANGPTL1, ANGPTL2, ANGPTL3, ANGPTL4, ANK1, ANKRD1, ANKRD2, ANKRD33B, ANKRD44, ANKS4B, ANO1, ANOS1, ANTXR1, ANXA1, ANXA13, ANXA2, AOAH, AOC1, AOC3, AOX1, APBB1IP, APELA, APLNR, APOA2, APOBEC2, APOBEC3C, APOBEC3G, APOBR, APOC1, APOC3, APOD, APOE, APOL3, APOL6, APOM, AQP2, AQP3, AQP6, AQP7, AQP7B, AQP9, AREG, ARFGEF3, ARG2, ARHGAP15, ARHGAP25, ARHGAP30, ARHGAP4, ARHGAP45, ARHGAP9, ARHGDIB, ARHGEF6, ARID5A, ARL11, ARL4C, ARPP21, ARRB2, ARSF, ARSL, ART3, ASB10, ASB11, ASB15, ASB2, ASB5, ASCL5, ASF1B, ASPA, ASPDH, ASPG, ASPM, ASPN, ASPNAT, ASS1, ATF3, ATP12A, ATP1A2, ATP2A1, ATP2A3, ATP2B2, ATP6V0E2, AXIN1, AZGP1, AZU1, B4GALNT2, BACE2, BAIAP2L2, BANK1, BASP1, BATF, BCAT1, BCL11B, BCL2A1, BCL3, BDKRB2, BHLHA15, BHMT, BHMT2, BIN2, BIRC3, BIRC5, BKGD, BLK, BMAL2, BMP1, BMPR1B, BOLA2B, BPHL, BPI, BRINP1, BSND, BTG2, BTK, BTLA, BTN3A1, BTN3A2, BTN3A3, BTNL9, BUB1, C10orf71, C11orf21, C11orf96, C16orf54, C16orf89, C19orf33, C1QA, C1QB, C1QC, C1QTNF1, C1QTNF3, C1QTNF6, C1orf105, C1orf162, C2, C3, C3AR1, C3orf85, C4A, C4B, C4BPA, C4orf54, C5AR1, CA1, CA3, CA4, CA8, CABP1, CACNA1B, CACNA1E, CACNA1S, CACNA2D1, CACNB1, CACNG6, CADM2, CADM3, CALB1, CALB2, CALCA, CALHM2, CALHM6, CALML3, CALML6, CAMK2A, CAMK2B, CAP2, CAPN12, CAPN6, CAPN8, CARD11, CARMIL2, CARNS1, CASP1, CASP4, CASQ1, CASQ2, CASR, CAV1, CAV3, CAVIN4, CBS, CCDC69, CCDC80, CCDC85B, CCDC88B, CCL11, CCL13, CCL14, CCL18, CCL19, CCL2, CCL20, CCL21, CCL22, CCL23, CCL25, CCL26, CCL28, CCL3, CCL4, CCL5, CCL7, CCL8, CCN4, CCN5, CCNA1, CCNB2, CCNP, CCR1, CCR2, CCR5, CCR7, CD14, CD163, CD163L1, CD180, CD19, CD1B, CD1C, CD1D, CD1E, CD2, CD207, CD209, CD22, CD244, CD247, CD248, CD27, CD274, CD276, CD28, CD300A, CD300E, CD300LB, CD36, CD37, CD38, CD3D, CD3E, CD3G, CD4, CD40, CD40LG, CD44, CD46, CD48, CD5, CD52, CD53, CD59, CD5L, CD6, CD68, CD69, CD7, CD72, CD74, CD79A, CD79B, CD84, CD86, CD8A, CD8B, CD8B2, CD93, CD96, CD99, CDC6, CDCP1, CDH1, CDH11, CDH12, CDH15, CDH4, CDH6, CDHR2, CDHR5, CDKL1, CDKN1A, CDKN2A, CEBPB, CEBPD, CEL, CELF2, CEMIP, CENPF, CEP128, CERCAM, CES1, CES3, CFAP107, CFD, CFHR5, CFL2, CFP, CFTR, CGA, CH25H, CHAD, CHGA, CHI3L1, CHI3L2, CHIT1, CHL1, CHODL, CHP2, CHPF, CHRDL1, CHRDL2, CHRNA1, CHRNA4, CHRND, CHST1, CHST11, CHST15, CHST6, CIDEA, CIDEC, CIITA, CILP, CILP2, CIMAP1B, CIMIP2A, CKM, CKMT2, CLCN1, CLCNKA, CLDN1, CLDN14, CLDN16, CLDN19, CLDN2, CLDN4, CLDN5, CLEC10A, CLEC11A, CLEC12A, CLEC17A, CLEC18B, CLEC18C, CLEC2D, CLEC4F, CLEC4G, CLEC5A, CLEC7A, CLEC9A, CLRN3, CLSPN, CLSTN2, CMBL, CMKLR1, CMTM3, CMYA5, CNDP1, CNN1, CNR2, CNTRL, COL10A1, COL11A1, COL12A1, COL14A1, COL15A1, COL17A1, COL18A1, COL19A1, COL1A1, COL1A2, COL25A1, COL26A1, COL3A1, COL4A1, COL4A2, COL5A1, COL5A2, COL5A3, COL6A1, COL6A2, COL6A3, COL6A6, COL7A1, COL8A1, COL8A2, COLEC11, COLEC12, COLGALT1, COMP, COPZ2, CORO1A, CORO6, COX6A2, COX7A1, COXFA4L2, CP, CPAMD8, CPN2, CPNE4, CPNE5, CPNE6, CPXM1, CR1, CR2, CRABP2, CREB3L1, CREB3L3, CREB5, CRHBP, CRIPTO, CRISPLD2, CRLF3, CRTAC1, CRTAM, CRYM, CSDC2, CSF1, CSF1R, CSF2RA, CSF2RB, CSF3R, CSK, CSPG4, CST3, CST5, CST6, CST7, CSTA, CTH, CTHRC1, CTLA4, CTNNA3, CTSE, CTSK, CTSS, CTSV, CTSW, CTSZ, CTXN3, CTXND1, CUBN, CX3CL1, CX3CR1, CXCL1, CXCL10, CXCL11, CXCL13, CXCL14, CXCL16, CXCL2, CXCL5, CXCL6, CXCL8, CXCL9, CXCR3, CXCR4, CXCR5, CXCR6, CYBB, CYFIP2, CYP17A1, CYP19A1, CYP1A1, CYP24A1, CYP27B1, CYP2B6, CYP2E1, CYP3A5, CYP4A11, CYP4A22, CYP4F11, CYP4F2, CYP4F3, CYP8B1, CYRIA, CYTH4, CYTIP, D2HGDH, DAO, DAPP1, DCLK1, DCSTAMP, DCXR, DDC, DDIT4, DDIT4L, DDN, DDTL, DDX3Y, DECR2, DEF6, DEFA1, DEFA3, DEFB1, DENND1C, DEPDC7, DEPP1, DERL3, DES, DGKA, DHDH, DHRS2, DHRS4, DHRS4L2, DHRS9, DIO1, DIO2, DIPK2B, DISP2, DLGAP1, DLGAP2, DLGAP5, DLK1, DMBT1, DMGDH, DMPK, DNAH11, DNAH17, DNAH5, DNAJC12, DNAJC5B, DNASE1, DNASE1L3, DNER, DNPH1, DOCK10, DOCK2, DOCK8, DOK2, DOK3, DPEP1, DPP4, DPT, DPYS, DPYSL3, DPYSL5, DSC3, DSEL, DTHD1, DTL, DUSP15, DUSP2, DUSP26, DUSP4, DUSP9, E2F2, EBF2, ECEL1, ECM1, ECRG4, EDIL3, EEF1A2, EFEMP1, EFHD2, EGF, EGFLAM, EGR1, EHF, EHHADH, EIF1AY, EIF3CL, ELF3, ELF5, ELFN2, ELN, EMB, EMILIN2, EMP3, EN1, ENG, ENO3, ENPP6, ENTPD1, ENTPD5, EOMES, EPHB2, ERAP2, ERFE, ERICH4, ERRFI1, ERVMER34-1, ESPL1, ESPN, ESRRB, ESRRG, ETNK2, ETNPPL, EVI2A, EVI2B, EXPH5, EYA1, F11, F13A1, F7, FAAH, FABP1, FABP3, FABP4, FABP5, FADS6, FAIM2, FAM111B, FAM151A, FAM156B, FAM20A, FAM3D, FAM78A, FANCA, FAP, FASLG, FAT2, FAT4, FBLIM1, FBLN2, FBN1, FBP1, FBP2, FBXO32, FBXO40, FCAMR, FCER1A, FCER1G, FCER2, FCGBP, FCGR1A, FCGR2A, FCGR2B, FCGR2C, FCGR3A, FCGR3B, FCHO1, FCMR, FCN1, FCN2, FCN3, FCRL1, FCRL2, FCRL3, FCRL5, FCRL6, FCRLA, FER1L6, FERMT3, FES, FETUB, FGA, FGB, FGD2, FGF16, FGF19, FGF7, FGG, FGR, FHL1, FHL2, FHL3, FITM1, FJX1, FKBP10, FKBP11, FKBP5, FLI1, FLNC, FLT3, FMN1, FMNL1, FMO1, FMO3, FMO4, FMO5, FN1, FN3K, FNDC1, FNDC4, FNDC5, FOLH1, FOLR2, FOS, FOXE1, FPR1, FPR2, FPR3, FRAS1, FREM2, FRMD1, FRZB, FSCN1, FSD2, FSTL1, FTCD, FUOM, FUT2, FUT3, FUT6, FUT9, FXYD2, FXYD4, FXYD5, FXYD7, FYB1, G6PC1, GABRA5, GABRB3, GABRD, GABRP, GAL3ST4, GALNT6, GAMT, GAPT, GAS1, GAS6, GAS7, GASK1B, GATM, GBP1, GBP2, GBP3, GBP4, GBP5, GC, GCAT, GCDH, GCHFR, GCNT1, GCNT3, GCSAM, GDA, GDF15, GDF5, GDF6, GDPD3, GEM, GFI1, GGACT, GGH, GGT6, GGTA1, GGTLC2, GIMAP1, GIMAP2, GIMAP4, GIMAP6, GIMAP7, GIPC2, GJA1, GJA4, GJB1, GJB3, GJB6, GK, GLCCI1, GLDN, GLIPR1, GLIPR2, GLRA2, GLTPD2, GLYAT, GLYATL1, GLYCTK, GMFG, GMIP, GMNC, GNA15, GNG11, GNLY, GOLGA7B, GP1BA, GP2, GPAT3, GPC1, GPC5, GPD1, GPIHBP1, GPNMB, GPR132, GPR15, GPR155, GPR174, GPR18, GPR183, GPR34, GPR65, GPR68, GPR84, GPR85, GPR87, GPRC5A, GPSM3, GPT, GPT2, GPX3, GPX8, GRAMD1B, GRAP2, GREM1, GRIA4, GRIN2D, GRK5, GSDMA, GSTA1, GSTA2, GSTM1, GSTM3, GTSE1, GTSF1, GXYLT2, GYPC, GZMA, GZMB, GZMH, GZMK, GZMM, HAAO, HABP2, HAMP, HAND2, HAO1, HAO2, HAPLN3, HAVCR1, HBA1, HBA2, HBB, HCK, HCLS1, HCST, HDAC9, HDHD3, HECW1, HFE, HGF, HHATL, HHLA2, HIBCH, HJV, HK3, HLA-B, HLA-DMA, HLA-DMB, HLA-DOA, HLA-DOB, HLA-DPA1, HLA-DPB1, HLA-DQA1, HLA-DQA2, HLA-DQB1, HLA-DQB2, HLA-DRA, HLA-DRB1, HLA-DRB5, HLA-F, HLA-G, HMCN1, HMCN2, HMGA1, HMGA2, HMGCS2, HMOX1, HNF1A, HNF4A, HNF4G, HNRNPA1L3, HNRNPCL1, HOPX, HP, HPCAL4, HPD, HPGD, HRC, HRG, HRH2, HS3ST1, HS3ST2, HS6ST2, HSD17B14, HSD17B2, HSF4, HSH2D, HSPA2, HSPB3, HSPB6, HSPB7, HSPE1, HTRA3, HTRA4, ICAM1, ICAM3, ICOS, ID3, IDNK, IDO1, IFI16, IFI27, IFI44L, IFI6, IFIT1, IFITM1, IFITM2, IFNG, IGDCC4, IGF1, IGF2, IGFBP1, IGFBP3, IGFBP6, IGFL2, IGFN1, IGL, IGLL1, IGLL5, IGSF6, IKBKE, IKZF1, IKZF3, IL10, IL10RA, IL10RB, IL12B, IL12RB1, IL16, IL17A, IL17C, IL17D, IL17RB, IL18, IL18RAP, IL1RN, IL21R, IL27RA, IL2RA, IL2RB, IL2RG, IL33R, IL4I1, IL4R, IL6, IL7, IL7R, IMPDH1, IMPG1, INHBA, INPP5D, INSM1, IP6K3, IQSEC3, IRF1, IRF4, IRF7, IRF8, IRX1, IRX3, ISG20, ISLR, ISOC2, ITGA11, ITGA4, ITGA5, ITGA7, ITGAD, ITGAL, ITGAM, ITGAX, ITGB1BP2, ITGB2, ITGB3, ITGB6, ITGB7, ITGB8, ITGBL1, ITK, ITLN1, ITM2A, IYD, JAK3, JAKMIP1, JAML, JCHAIN, JPH1, JPH2, JPH3, JSRP1, JUNB, KAZALD1, KCNA1, KCNA2, KCNA3, KCNC3, KCNE4, KCNE5, KCNH6, KCNJ10, KCNJ5, KCNK10, KCNK2, KCNK5, KCNK6, KCNMA1, KCNN4, KCNQ2, KCNQ5, KCP, KCTD17, KDELR3, KDM5D, KHK, KIAA1191, KIAA1549, KIF11, KIF20A, KIF21B, KIF26B, KIFC2, KIT, KITLG, KL, KLF15, KLHL30, KLHL31, KLHL34, KLHL38, KLHL41, KLHL6, KLK1, KLK4, KLRB1, KLRD1, KLRG2, KMO, KNG1, KRT13, KRT17, KRT19, KRT5, KRT7, KRT80, KSR2, L2HGDH, LAG3, LAIR1, LAMA1, LAMA3, LAMA4, LAMB3, LAMC2, LAMP3, LAPTM5, LAT2, LAX1, LCK, LCN2, LCP1, LCP2, LDB3, LDHC, LDHD, LDLR, LEFTY1, LEP, LGALS1, LGALS12, LGALS2, LGALS9, LGI2, LGR5, LHFPL2, LHX4, LIFR, LILRA4, LILRA5, LILRB1, LILRB2, LILRB3, LILRB4, LILRB5, LIMD2, LIMK1, LIPA, LIPC, LIPG, LIPH, LIX1, LMNB1, LMOD3, LOC102723407, LOC102724023, LOC102724197, LOC102724594, LOC102724971, LOX, LOXL1, LOXL2, LPA, LPIN3, LPL, LPXN, LRG1, LRP2, LRRC15, LRRC17, LRRC19, LRRC25, LRRC37A3, LRRC38, LRRC39, LRRC75B, LRRK1, LRRN1, LRRN4, LRRN4CL, LSP1, LST1, LTA, LTB, LTBP1, LTBP2, LTF, LXN, LY6H, LY86, LY9, LYN, LYNX1, LYVE1, LYZ, MAB21L4, MACC1, MACROD1, MADCAM1, MAFA, MAFB, MAMSTR, MAN1C1, MAN2B1, MAP3K20, MAP3K8, MAP4K1, MAPK12, MAPT, MARCHF1, MARCKSL1, MARCO, MARVELD1, MATK, MB, MBL2, MCCD1, MCEMP1, MCHR1, MCRIP2, MCUB, MDFI, MDK, MEDAG, MEF2C, MEGF10, MEGF11, MEGF9, MEI1, MELK, MELTF, MEOX1, MEOX2, MET, MFAP2, MFAP4, MFAP5, MFNG, MGAM, MICAL2, MILR1, MIOX, MIXL1, MKI67, MLIP, MLXIPL, MME, MMP10, MMP11, MMP12, MMP14, MMP16, MMP17, MMP19, MMP2, MMP25, MMP7, MMP9, MMRN1, MN1, MNDA, MOGAT3, MPEG1, MRAP, MRC1, MRLN, MRO, MROH2A, MRPL23, MS4A1, MS4A10, MS4A4A, MS4A6A, MS4A7, MSC, MSLN, MSR1, MSRA, MSS51, MST1, MT-ATP6, MT-ATP8, MT-CO2, MT-CO3, MT-CYB, MT-ND1, MT-ND2, MT-ND3, MT-ND4, MT-ND4L, MT-ND5, MT-ND6, MT1F, MT1G, MT1H, MT1HL1, MT1X, MTARC2, MTHFD2, MTTP, MUC13, MUC15, MUC16, MUC20, MX1, MXRA5, MXRA8, MYBL2, MYBPC1, MYBPC2, MYBPH, MYC, MYF6, MYH1, MYH11, MYH2, MYH3, MYH6, MYH7, MYH8, MYL1, MYL11, MYL2, MYL3, MYL4, MYL5, MYL6B, MYLK2, MYMK, MYO18B, MYO1F, MYO1G, MYO3B, MYO7B, MYOC, MYOG, MYOM1, MYOM2, MYOM3, MYOT, MYOZ1, MYOZ2, MYOZ3, MYPN, MYT1, MZB1, NAGS, NAMPT, NAT8, NBEAL1, NCAM1, NCAPG, NCAPH, NCF1, NCF2, NCF4, NCKAP1L, NCMAP, NCOR2, NDNF, NDUFA13, NEB, NECAB2, NELL1, NELL2, NEU4, NEXN, NFAM1, NFAT5, NFATC2, NFATC4, NFE2L3, NFKBIZ, NGFR, NHERF4, NIBAN1, NIBAN3, NID1, NIPAL1, NKAIN1, NKAIN4, NKG7, NKX6-2, NLGN4Y, NLRC3, NLRC5, NLRP1, NMRK2, NNAT, NNMT, NOS1, NOTCH1, NOX4, NPDC1, NPFFR1, NPHS1, NPHS2, NPIPA7, NPIPA8, NPIPB5, NPL, NPR3, NPTX2, NPY1R, NQO2, NR1D1, NR1I3, NRAP, NRIP3, NRK, NRP1, NRP2, NSG1, NTM, NTRK3, NUDT4B, NUGGC, OAS1, OAS2, OAS3, OAT, OBSCN, OGN, OLFM4, OLFML2B, OSM, OSMR, OSR1, OTOGL, P2RX5, P2RX6, P2RX7, P2RY10, P2RY8, P3H3, P4HA2, P4HA3, PACSIN3, PADI2, PAGE4, PAH, PALD1, PAM, PAMR1, PANK1, PAPPA, PAPPA2, PAQR4, PARP14, PARP15, PARP8, PARVG, PAX5, PC, PCDH10, PCK1, PCK2, PCLO, PCOLCE, PCP4, PCSK1N, PCYT2, PDCD1, PDCD1LG2, PDE1B, PDE4DIP, PDGFRL, PDK1, PDK4, PDLIM1, PDLIM3, PDLIM4, PDLIM7, PDPN, PDZD2, PDZK1IP1, PEBP4, PENK, PEPD, PERM1, PFKFB3, PGAM2, PGF, PGGHG, PHETA2, PHKG1, PHLDA2, PHYH, PI15, PI16, PI3, PIEZO2, PIK3AP1, PIK3CD, PIK3CG, PIK3R5, PILRB, PIM1, PIM2, PIPOX, PITX1, PKIA, PKLR, PKP3, PLA2G12B, PLA2G2A, PLA2G2D, PLA2G7, PLA2R1, PLAAT2, PLAC8, PLAU, PLAUR, PLCB1, PLCB2, PLCB4, PLCH2, PLCL1, PLD4, PLEK, PLEKHG4B, PLEKHO1, PLEKHO2, PLEKHS1, PLG, PLIN1, PLIN3, PLIN4, PLN, PLP1, PLP2, PLPPR1, PLPPR4, PLTP, PLXNB2, PLXNC1, PM20D1, PMEPA1, PMP22, PNOC, PNPLA1, PODN, PODNL1, PON1, POSTN, POU2AF1, POU2F2, PPDPFL, PPM1L, PPP1R18, PPP1R1A, PPP1R27, PPP2R1B, PPP2R3B, PRCP, PRDM1, PRDM16, PREX1, PRF1, PRG4, PRKAA2, PRKCB, PRKCH, PRLR, PRND, PROB1, PROC, PRODH, PRODH2, PROM1, PROX1, PROZ, PRR35, PRRG3, PRRT4, PRRX1, PRSS2, PRSS36, PRTN3, PRUNE2, PSAT1, PSCA, PSMA8, PSMB8, PSMB9, PSTPIP1, PTAFR, PTER, PTGDS, PTGER1, PTGER3, PTGES3L, PTGFRN, PTGIS, PTGS1, PTH1R, PTP4A3, PTPN22, PTPN6, PTPN7, PTPRC, PTPRD, PTPRE, PTPRN, PTPRQ, PTPRS, PTPRU, PTX3, PVALB, PXDN, PXDNL, PYCARD, PYCR1, PYGM, PYHIN1, QPCT, RAB31, RAB37, RAB3C, RAB42, RAB7B, RAC2, RANBP3L, RAP1GAP, RAP2B, RAPSN, RARRES1, RARRES2, RASA3, RASAL3, RASD1, RASGRP2, RASL11B, RASSF2, RASSF5, RBFOX1, RBM24, RBP2, RBP4, RBP5, RBP7, RCN3, RCSD1, RDH12, REEP6, REG1A, REG3G, RELB, RELT, REN, RENBP, REPS2, RERGL, RESF1, RFLNA, RGCC, RGMA, RGN, RGS1, RGS10, RGS19, RGS4, RHBDF2, RHCG, RHOH, RIDA, RIN1, RIPOR2, RNASE1, RNASE2, RNASE6, RNASET2, RNF144B, RNF152, RNF166, RNF183, RNF186, RNF212B, RNF39, RORB, RORC, RPL21, RPL39, RPS10, RPS15A, RPS2, RPS21, RPS26, RPS29, RPS4Y1, RRAD, RRM2, RTN1, RTN2, RTP5, RUNX1, RUNX3, RXFP2, RXRG, RYR1, RYR3, S100A1, S100A11, S100A12, S100A14, S100A4, S100A8, S100A9, S1PR3, S1PR4, SAA1, SAA2, SAA4, SACK1D, SAMD3, SAMD9L, SAMHD1, SAMSN1, SARDH, SASH3, SAT2, SCARA3, SCARA5, SCARF2, SCEL, SCG2, SCG5, SCIMP, SCML4, SCN4A, SCN5A, SCRG1, SCT, SCTR, SCUBE1, SDC3, SDS, SEC24D, SECTM1, SEL1L3, SELE, SELL, SELPLG, SEMA3C, SEMA4B, SEMA6B, SEMA6C, SEMA6D, SEPTIN1, SERPINA1, SERPINA5, SERPINA6, SERPINA7, SERPINB3, SERPINB9, SERPINC1, SERPINE1, SERPINE2, SERPINF1, SERPINF2, SERPINH1, SERTM2, SFMBT2, SFN, SFRP2, SFRP4, SFXN2, SGCA, SGCD, SGCG, SGCZ, SH2B3, SH2D1A, SH3BGR, SH3BGRL3, SH3BP1, SH3GL3, SH3PXD2A, SH3PXD2B, SHD, SHISA4, SHOX2, SIGLEC1, SIGLEC10, SIGLEC12, SIGLEC16, SIGLEC8, SIGLEC9, SIM1, SIM2, SIPA1, SIRAL2, SIRPB2, SIRPG, SIRT2, SIT1, SIX1, SIX2, SLA, SLA2, SLAMF1, SLAMF6, SLAMF7, SLAMF8, SLC10A2, SLC11A1, SLC12A1, SLC12A3, SLC13A2, SLC13A3, SLC13A5, SLC14A1, SLC14A2, SLC15A3, SLC16A1, SLC16A12, SLC16A13, SLC16A3, SLC16A5, SLC16A7, SLC16A9, SLC17A3, SLC17A9, SLC1A3, SLC1A4, SLC1A7, SLC22A11, SLC22A12, SLC22A13, SLC22A23, SLC22A4, SLC22A5, SLC22A6, SLC22A7, SLC22A8, SLC23A1, SLC23A3, SLC25A10, SLC25A34, SLC25A42, SLC25A45, SLC25A48, SLC26A1, SLC26A4, SLC26A6, SLC26A7, SLC26A9, SLC27A2, SLC28A1, SLC28A2, SLC2A2, SLC2A3, SLC2A4, SLC2A5, SLC2A9, SLC30A2, SLC30A8, SLC34A1, SLC34A2, SLC34A3, SLC36A2, SLC37A2, SLC38A3, SLC38A4, SLC38A5, SLC39A4, SLC39A5, SLC3A2, SLC44A5, SLC47A2, SLC4A1, SLC4A11, SLC4A4, SLC4A8, SLC4A9, SLC51A, SLC51B, SLC5A1, SLC5A10, SLC5A11, SLC5A12, SLC5A2, SLC5A3, SLC5A8, SLC5A9, SLC60A1, SLC67A1, SLC6A12, SLC6A13, SLC6A18, SLC6A19, SLC6A20, SLC7A13, SLC7A7, SLC7A8, SLC7A9, SLC9A3, SLC9A9, SLCO1A2, SLCO4A1, SLFN5, SLIT2, SLN, SLPI, SMAD9, SMAP2, SMARCD3, SMIM24, SMIM3, SMIM32, SMIM38, SMOC2, SMOX, SMPX, SNTA1, SNTN, SNX20, SOCS3, SOD1, SOD3, SORCS1, SORCS2, SORD, SOSTDC1, SOX10, SOX11, SOX9, SP140, SPAG5, SPARC, SPARCL1, SPC25, SPEG, SPHK1, SPI1, SPIB, SPINK1, SPN, SPOCD1, SPON2, SPSB1, SPTB, SRGN, SRL, SRPK3, SRPX, SSC5D, SST, ST3GAL4, ST6GAL1, ST8SIA4, STAB1, STAB2, STAC2, STAC3, STAMBP, STAT1, STAT4, STC1, STEAP3, STEAP4, STK10, STK17B, STRA6, STRIP2, STRIT1, STUM, STYXL2, SUCNR1, SUGCT, SULF1, SULT1A1, SULT1C4, SULT2B1, SUSD2, SUSD3, SVIL, SYCP2, SYNC, SYNM, SYNPO2, SYNPO2L, SYPL2, SYT1, SYT12, SYT7, SYT8, SYTL1, TACC3, TACSTD2, TAGAP, TAGLN, TAP1, TBC1D10C, TBC1D2, TBX15, TBX21, TBXAS1, TCAP, TCF7, TCIRG1, TCL1A, TCN2, TEKT1, TENT5C, TESPA1, TEX11, TF, TFPI2, TGFA, TGFB1, TGFB3, TGFBI, TGFBR3, TGM2, THBD, THBS2, THBS4, THEMIS, THEMIS2, THNSL2, THSD7A, THY1, TIE1, TIFAB, TIGIT, TIMD4, TIMP1, TIPE2, TLR1, TLR10, TLR2, TLR6, TLR8, TM4SF1, TM4SF19, TM4SF5, TMC3, TMC6, TMC8, TMEM108, TMEM119, TMEM130, TMEM132A, TMEM132E, TMEM139, TMEM156, TMEM174, TMEM184A, TMEM207, TMEM229B, TMEM233, TMEM252, TMEM38A, TMEM45A, TMEM52, TMEM82, TMIGD3, TMOD1, TMPRSS4, TMSB10, TMSB4X, TMSB4Y, TMT1B, TNC, TNF, TNFAIP3, TNFAIP6, TNFAIP8, TNFRSF11A, TNFRSF11B, TNFRSF13B, TNFRSF13C, TNFRSF17, TNFRSF18, TNFRSF1B, TNFRSF9, TNFSF10, TNFSF11, TNFSF12, TNFSF13B, TNFSF14, TNFSF8, TNIP3, TNMD, TNNC1, TNNC2, TNNI1, TNNI2, TNNT1, TNNT2, TNNT3, TNXB, TOP2A, TP53I11, TP73, TPM2, TPM4, TPSB2, TPX2, TRAF1, TRAF3IP3, TRAM2, TRANK1, TRARG1, TRAT1, TRDN, TREH, TREM1, TREM2, TRIM22, TRIM29, TRIM54, TRIM6, TRIM63, TRIM7, TRIM72, TRNP1, TRPM2, TRPM3, TRPV2, TSHR, TSKU, TSPAN13, TSPAN32, TSPO, TST, TTC24, TTC36, TTN, TTR, TUB, TUBAL3, TUBB6, TUNAR, TWIST1, TXLNB, TXNDC5, TYMP, TYROBP, TYRP1, TYW1B, UBASH3A, UBASH3B, UBD, UBE2C, UBE2J1, UBE2L6, UCHL1, UCP2, UCP3, UGT1A9, UGT2A1, UGT2B10, UGT2B7, UHRF1, UMOD, UNC13D, UNC45B, UNC5A, UPB1, UPK1A, UPK3B, UPP2, UQCR11, USH2A, USP13, USP2, USP6, USP9Y, UTY, VASH1, VASN, VAV1, VCAM1, VCAN, VDR, VEGFA, VGLL3, VIL1, VIM, VMO1, VNN1, VNN2, VOPP1, VPREB3, VSIG4, VSIR, VTCN1, VTN, VWF, WAS, WDFY4, WDR72, WFDC2, WIPF1, WNK4, WNT10A, WNT2, WNT2B, WNT5A, WNT7B, XBP1, XCR1, XG, XIRP1, XIRP2, XKR4, XPNPEP2, XYLB, YBX3, YIPF7, ZAP70, ZBED2, ZBP1, ZBTB16, ZBTB32, ZCCHC12, ZFHX4, ZFP57, ZFY, ZNF106, ZNF385A, ZNF469, ZNF683, ZNF831, ZPLD1, ZYG11A
Column: Table_2.xlsx-all-name

Paper: PMC11286594 (part 1 of 2)
